Paper: PMC8052828
Gene lists read by software from the paper's tables and supplementary files (Rummagene). Names were converted to human gene symbols, whatever the organism studied; row order is not kept.

Column: 13148_2021_1072_MOESM4_ESM.xlsx-EoE-T0_vs_Control_Top25_DMPs-UCSC_RefGene_Name
Caption: resulting from the comparison between EoE patients at diagnosis and healthy controls (Additional file **4**)  Additional file 4. Supplementary Table 2: List of the top 25 differentially methylated CpGs between non-EoE healthy controls and EoE patients at diagnosis (T0)
Genes (12): KCNJ2, VAMP2, RBFOX3, SRGAP3, ZFPM1, BMPR1A, CLRN3, FLACC1, WDCP, CACNA1C, KCNE1, ANO1
